Paper: PMC6436215 (part 6 of 8)
Gene lists read by software from the paper's tables and supplementary files (Rummagene). Names were converted to human gene symbols, whatever the organism studied; row order is not kept.

Column: 13073_2019_626_MOESM2_ESM.xlsx-NCM-KRAS
Genes (158): ASF1A, AXIN2, B3GNT8, B4GALT1, B4GALT3, BAX, BCL2, BMP7, BMS1, BTBD1, CALD1, CAP2, CAPZA1, CAPZB, CASP6, CBLC, CCNE1, CCNE2, CCNH, CCT5, CD320, CD59, CDC7, CDCA5, CDCA8, CDK5, CDK6, CENPA, CENPC, CENPL, CEP70, CFTR, CHPF2, CHPT1, CHST14, CKAP5, CLU, CNOT1, CNOT6, COA6, COL1A2, COX5B, COX6C, CPSF7, CSF3R, CUL4B, CYB5R3, CYP2B6, CYTH1, DDX41, DEPDC1B, DGKQ, DHCR24, DHCR7, DLC1, DPYSL2, DPYSL3, DYNC1LI1, EDNRB, EED, EFEMP1, EGF, EGR1, EIF4A3, ELAVL1, EPAS1, EPHA1, ETFB, F2RL1, FBN1, FGFR4, FLNB, FOXG1, FZD6, GALNT12, GATAD2A, GBF1, GLUD1, GMIP, GNG11, GPAT3, GPC1, GPD2, GPX6, GRPEL2, H4C11, HDAC2, HEY1, HIBADH, HNF4G, HRH1, IDH1, IGF1R, IL13RA1, IL18, IL7R, ITGA2, ITGB4, JUN, KHSRP, KMT2A, LAMB2, LCLAT1, LDHD, LRR1, MAN2A1, MAPK3, MCL1, MFN2, MGST3, MRPS11, MRPS5, MT1E, MVK, MYH10, MYH9, NAGLU, NAPA, NUP54, OGT, PAIP1, PAK4, PANK4, PAPOLA, PDK1, PDS5A, PIK3R4, PLAAT3, PLPP2, POLE2, PPP1CC, PRKCE, PSMD5, PTPN1, PXN, RAB10, RAD23B, RAE1, REL, RPS6, RRP12, SAR1B, SELENOI, SERINC3, SOX9, SP1, SPRTN, STAM, STAMBPL1, STARD3, TALDO1, TNFAIP3, TNFRSF21, TPK1, TPP2, UQCR10, VAMP7, XYLB

Column: 13073_2019_626_MOESM2_ESM.xlsx-NCM-LSM4
Genes (155): ATP1B1, B4GALT3, BARD1, BCL2, BCL2L1, BDNF, BRD8, C3AR1, CALU, CAPZA1, CAV1, CBX5, CCL28, CCNF, CCT8, CD63, CDC20, CDC23, CDCA5, CDCA8, CDH1, CDK19, CDK8, CENPC, CENPE, CENPM, CEP131, CEP43, CEP78, CHST13, CHST14, CHSY1, CLCN2, CLU, CNOT8, COL5A1, COX5A, COX6B1, CPSF3, CPSF7, CPT1A, CTCF, CXCL8, CYB5A, CYP2C9, DAPP1, DET1, DHCR7, DHRS4, DLC1, DNAJC19, DPAGT1, DPYSL3, DPYSL4, DROSHA, DUSP1, EBF1, EFEMP2, EHMT1, EIF4A3, EIF5, ENAH, EPN1, EPRS1, EREG, ESR1, EXT1, EZR, F2, FASN, FGF2, FOXM1, FOXO3, GALNT5, GNA15, GNG12, GPX6, GSK3A, GSTK1, H4C12, HIBADH, HIRA, HMGCS2, HPGD, HSP90AB1, HSPG2, IGFBP2, IL1A, IL6, INPP1, ISG20L2, ITGA2, ITGA6, KAT2B, KDELR1, KDM2A, KDM3A, KRI1, LTV1, MAML1, MAOA, MDH2, MED1, MED15, MET, MLANA, MRPL16, MRPS18A, MT2A, MYL6, MYO5A, MYO9B, NAPA, NCOA6, NOC2L, NR3C1, NSDHL, OGT, OLA1, PAK6, PAPOLA, PCK2, PDCD11, PLBD1, POLR3GL, PPARA, PRIM1, PXN, RAB5C, RAB8B, RAD23A, RAD51C, RFC2, RHOJ, RRP12, SCFD1, SDHA, SGPP1, SLC11A2, SLC2A1, SRSF2, SUZ12, TAF8, THY1, TIMP2, TNFRSF12A, TOP2B, TRAPPC1, TWNK, UBE2E1, UGDH, UGGT2, VAMP3, WASL, YKT6

Column: 13073_2019_626_MOESM2_ESM.xlsx-NCM-MED25
Genes (151): B3GNT4, BAMBI, BCO1, BLMH, BMP4, BORA, BUB1, CADM1, CAPZB, CAV1, CCNA2, CCNH, CCNI2, CCRL2, CDC23, CDC25C, CDC34, CDCA8, CDH1, CDH2, CDIPT, CDT1, CENPC, CENPE, CENPF, CENPP, CEP72, CEP89, CERS5, CHSY3, CLOCK, CNTFR, CNTRL, COL1A2, COL6A1, COX5B, CPSF7, CPT1A, CSTF1, CWC22, CYB5R1, CYP2D6, CYP2S1, DAXX, DHTKD1, DLD, DMTN, DNAJC6, DTX2, DUSP3, DYNC1LI1, DZIP1, E2F1, EFEMP2, EFNA1, EIF4A3, EPC1, EPRS1, EPS8, ERBIN, ETFA, EXT1, EZH2, EZR, FAAP20, FAHD1, FBP1, FBXO5, FGFR1, FLNB, FLNC, FOXO3, GCNT3, GOLGA5, GPC1, GSTA1, GTF3A, H4C13, HEXB, HNF4A, HNRNPR, HRH1, HSPA1B, ICAM1, IGF1R, IL1B, IL7R, IMPDH2, INPP4B, INPP5D, ISL1, KAT7, KHSRP, KIF5B, LAMA3, LARS1, LEF1, LIPC, MAOB, MAP3K7, MAPK9, MME, MMP8, MOGAT3, MPC1, MRGBP, MRPL41, MT2A, MYH9, NAMPT, NAPA, NAT2, NDEL1, NDUFAF3, NDUFB2, NECAP2, NRCAM, ORMDL3, PA2G4, PCF11, PDCD11, PDIA3, PEMT, PLCE1, POLR2G, PPP3CA, PREX1, PRKCD, RAB21, RAN, RARA, RBBP7, REV1, RHOC, RSL24D1, SAE1, SDHB, SEC13, SEC23A, SERPINH1, SLC45A2, SPRY2, STK26, SUPT4H1, TEX10, TPMT, TRAPPC6B, TRPC4AP, TTC21B, VPS37B, YWHAG

Column: 13073_2019_626_MOESM2_ESM.xlsx-NCM-NAPB
Genes (151): B4GALT1, BCO1, BMP4, BNIP1, BRCC3, C4BPB, CACNA2D2, CAMK4, CAV1, CCNB1, CCT5, CD44, CD79A, CDC5L, CDC7, CDCA8, CDK2, CDK5, CDK5RAP2, CENPE, CENPF, CENPQ, CEP131, CEP70, CEP76, CFTR, CHEK1, CLCN7, CLTB, CNOT1, COL12A1, COL3A1, COL4A1, COL6A2, COX5B, COX6C, CPT1A, CTNND1, CYP11A1, CYP2S1, CYP3A5, DDX21, DDX23, DGKZ, DLD, DLG1, DNAJC11, DOCK1, DVL1, DYNLRB1, E2F1, EGF, EGFR, EIF4EBP1, ENTPD6, EPS15, ERBB2, ERCC3, ESRRA, ETS1, EVL, EZH2, EZR, FANCB, FASN, FBLIM1, FBLN1, FBN1, FBXO41, FLNA, FOXL2, FZD2, FZD5, GATA1, GSTA2, H4C14, HDAC6, HPGD, ICAM1, IDH1, IL15RA, IL1A, IL6, IMPDH2, ING2, INSR, INTS11, IRF1, IRS2, ITGA2, ITGA6, ITGB1, KLF5, KMT2C, LAMA5, LAMB3, LARS2, LPIN2, MAOA, MAP2K3, MAPK8, MPC1, MRPL14, MT-ND1, MT2A, MYH9, MYO1C, NCOA3, NCOA6, NDUFB2, NNMT, NOTCH2, NRCAM, NRIP1, PCSK2, PFDN2, PHC2, PHKB, PLEC, PLOD1, POLR3K, PRKAG1, PRPF39, PSEN1, PSMB8, PTPN1, PTPRZ1, RALB, RFC3, RGS3, RXRA, SERBP1, SERINC3, SERPINE1, SFI1, SGPP1, SKP2, SLC5A6, SMAD6, SMARCA5, SPTBN1, SREBF2, STEAP3, STK3, TFDP1, TIMM10, UBE2E1, UBE3A, UGGT1, USP7, YOD1

Column: 13073_2019_626_MOESM2_ESM.xlsx-NCM-NRXN1
Genes (148): BARD1, BMP7, BRD8, BRK1, BTC, CAP2, CAPZA2, CASP6, CCL2, CCN2, CCNE1, CDC14B, CDC25C, CDC27, CDCA5, CDH1, CDK19, CDK2, CDK5, CDKN1B, CDON, CENPP, CEP135, CEP192, CEP70, CEP76, CEP97, CLCN2, CNOT10, CNOT7, COASY, COL4A1, COL5A2, COL6A3, COX6C, CPT1A, CST3, CYP1A1, DDX54, DEK, DGKA, DGKQ, DHTKD1, DNAJC19, DNMT3A, DOCK7, DROSHA, E2F8, ECM1, EGFR, EHD1, ELMO2, ENTPD8, EPHX2, EPS15L1, ETFA, EXOC6, EXOSC9, EZR, FANCI, FAS, FBN1, FBXW5, FDPS, FGF19, FGFR1, FLNB, FOLH1, FOXO3, FOXO4, FYN, GATA2, GATA3, GCLM, GLIPR1, GLYCTK, H4C15, HMGCS2, HNRNPUL1, HS3ST1, IHH, IL18, IL1A, IL1B, IPO5, IRF6, IRF8, ITGA2, ITGA6, ITGB5, JUN, KDM2B, KHSRP, KIFC1, KIRREL1, L3MBTL2, LAMB3, LAMC2, MAOB, MAP2K1, MAPK9, MED28, MRPS15, MTHFD1L, MUC17, MYO1C, NDUFA2, NECTIN3, NELFCD, NFRKB, NME4, NNT, NR2C2AP, NSF, NUP153, PHF5A, PI4K2B, PIGU, PLOD2, POLR3G, PSEN1, PTAFR, PYGO2, QDPR, RAB1B, RGS4, RHOF, RMI2, SCP2, SDC1, SEC13, SEC23A, SF3A3, SHMT1, SLC25A5, SNRNP40, SNW1, SRSF1, STAM, SUCLG2, TAF4B, TMEM11, TOMM40, TRPM1, TUBGCP3, UBC, UBE2K, USF2

Column: 13073_2019_626_MOESM2_ESM.xlsx-NCM-PCSK2
Genes (147): BCAT2, BTG2, C4BPB, CADM1, CBX5, CCL1, CCL2, CCN2, CCNE2, CD151, CDC6, CDCA8, CDH13, CDK5R1, CDK6, CDKN2C, CENPA, CEP192, CEP72, CEP76, CFTR, CHD8, CHEK1, CHN1, CHPF2, CNOT6, COL17A1, COL5A2, COL6A1, COX5A, CSK, CTPS2, CYC1, CYP2D6, DBF4, DCTN2, DDX55, DGKD, DROSHA, DTL, DTNBP1, E2F1, ECM1, ECT2, EEA1, EFNB2, EHD2, EHMT1, EIF4A3, ELAVL1, EPS15L1, ERBB2, ERCC1, ERLIN2, F10, FANCL, FASN, FBL, FGD3, FGF3, FGF9, FLAD1, FLNC, FOS, FTH1, FZD5, GALNT10, GAS6, GATAD2A, GCLM, GJA1, GNG11, GPC2, GPER1, H2AZ2, H4C16, HPGD, IGFBP5, IL1B, IL6R, INPP5D, INSM1, IRF6, ISG15, ITGA6, ITGB4, KALRN, KDELR3, KHSRP, KIF3B, KIF4A, KIRREL3, LAMC2, LCK, LDLR, LIFR, LYAR, MAPK3, MAPK8, MAPT, MBIP, MED30, MRPS9, MYH9, MYL12B, NDUFAB1, NECAP2, NFYA, NGDN, NNMT, NOTCH2, NR1H3, OCRL, PAG1, PDK2, PIK3R3, PLA2G10, PLK2, PLOD3, POLR2F, POLR3D, PSIP1, PTBP1, RAB21, RAD23A, RAP2B, RNF14, S100A10, SAP130, SEC24D, SERPING1, SLC1A4, SLC6A4, TALDO1, TCF4, TEX10, TFDP1, TIMM44, TRIO, TRMT10C, TUBB4A, UBE2T, UPF3B, VAMP3, VEGFB, WNT11, XDH

Column: 13073_2019_626_MOESM2_ESM.xlsx-NCM-PIK3AP1
Genes (146): BORA, CAMK2G, CAP2, CASK, CCN2, CCNA2, CCNF, CCNH, CCR9, CD99, CDCA5, CDH2, CDT1, CENPA, CENPC, CEP164, CEP57, CEP70, CEP76, CEP89, CERS5, CHEK2, CHST2, CITED2, CLCN2, CNOT10, CNOT9, COL6A2, COL9A2, COX5B, CSTF1, CTSB, CYP2D6, DDR2, DGAT2L6, DGKE, DGKQ, DKC1, DMAP1, DNAJC19, DUSP2, E2F2, EDNRB, EFEMP2, EIF4A3, ELOVL1, ELP1, ENAH, EPAS1, ESR1, EZH2, F11, F2R, FAAP24, FABP1, FDPS, FERMT2, FGD4, FMNL3, FOS, FOXA3, FOXO4, GAK, GAR1, GDI1, GFPT1, GIT2, GNG12, GNPDA2, GTF2A1, GUCY1A1, H2AX, HGD, HMOX1, IDH1, IFI27, IGFBP5, IL4R, INSIG2, INSR, ITGA2, ITGA6, ITGB4, ITPK1, ITSN1, KAT5, LAMB1, LCN2, LEMD3, LOX, LPCAT2, LYAR, MAOA, MAP2K3, MAP2K4, MAP3K1, MAPK9, MBD2, MBOAT1, MMACHC, MND1, MYB, MYL6, MYO1C, NAT2, NDUFB10, NFATC3, NHERF1, NHP2, NNT, NR1H2, NR2F6, NRP1, NSDHL, PEX1, PFN2, PLA2G12A, PLK3, PLXNA2, PMM1, PUM3, RAB22A, RGS16, RHOBTB2, RHOD, RIOK1, RPF1, RPL22, SAP30, SDC4, SETD7, SKP2, SLC45A2, SMARCC1, TCIRG1, TGFB1, TIMP1, TMED10, TRMT6, TSG101, TUBGCP3, TYR, UBE2R2, VPS35, WDR75, YWHAB

Column: 13073_2019_626_MOESM2_ESM.xlsx-NCM-PPP1CC
Genes (144): BRD2, CASK, CCL2, CCNE2, CCP110, CCR10, CD79B, CDCA8, CDH2, CENPC, CENPE, CEP70, CEP76, CERS2, CERS5, CHD3, CHD8, CHEK1, CHN1, CHST11, CKAP5, CLCN3, CLTC, CNTRL, COL17A1, COL1A2, COL6A3, COX6B1, CPT1A, CYB5R3, CYP2J2, DCTD, DGKH, DLC1, DNA2, DNAJC5, DNM2, DPYSL2, E2F1, EFEMP2, EFL1, EGR1, EHD2, ELAVL1, ENOPH1, ENTPD6, ESPL1, ETNK2, ETS1, ETS2, F13B, FANCC, FBP1, FBXO5, FGFR1, FGFR4, FLNB, FOS, FOXK2, FYN, GAB1, GAL, GGA1, GMIP, GNPNAT1, GORASP2, GTF2B, GUCY1B1, HABP4, HADH, HDAC2, HMGCS2, IDH2, IFI30, IGFBP5, ING2, INSR, IQGAP1, ITGA3, ITGA6, ITGB6, ITPR3, JAG2, KALRN, KAT7, KIF20A, LAMB2, LPAR1, LPCAT4, MAP2K6, MAP3K1, MAPK1, MAPK14, MAPK3, MATN3, MED23, MGST3, MMP2, MRPL2, MTA1, MYB, NCBP2, NDUFB11, NELFE, NFKB1, NOC2L, NOTCH3, NR1H2, NR1H3, OSGEP, PARD6B, PHB1, PIK3R3, PLAUR, PLCE1, PNPLA7, POLR1H, PRKD1, PTPN1, RAN, RARA, RGS20, RPF2, RPIA, RPN2, RPS29, RRN3, SH2B3, SLC2A1, SMPD1, SNRNP200, SPARC, SPTLC2, ST3GAL4, SYK, TIMP2, TOP3A, TRADD, TRMT10C, TUBGCP3, UBE4A, UQCRH, VPS37A, ZNF473

Column: 13073_2019_626_MOESM2_ESM.xlsx-NCM-PPP1R1A
Genes (142): BRD8, CASP6, CCN1, CCNF, CCT8, CDC23, CDC25C, CDH1, CDK1, CENPE, CENPF, CEP76, CEP78, CFI, CFTR, CHEK1, CHST14, CHTF18, CKAP5, CLSPN, COASY, COL11A1, COL13A1, COL3A1, COL5A1, COX5A, COX6C, CRABP2, CRKL, CSGALNACT2, CYP2S1, DLC1, DNMT1, DOCK10, DOK3, DPP7, DTX2, DUSP3, E2F8, EIF3A, ELMO2, ENAH, ENTPD8, EPHA1, EPHA2, ESRRA, EVL, EXT1, EZR, F5, FANCG, FASN, FGF9, FLNB, FOXM1, FOXO4, FYN, FZD3, GAL, GALR2, GMIP, GNG7, GOT2, GSPT1, GTF3C2, H1-4, H2AC25, H2AZ2, HADHA, HDAC7, IDH1, IFIT2, IL13RA1, IRF1, ITGA4, ITGA5, ITGB4, ITGB5, ITPK1, ITPR3, JUNB, KCNH2, KIF23, LAMB3, LAMC1, MAOB, MAPK9, MDH1, MED20, MED30, MED6, MET, MGST1, MOGAT3, MRPS2, MRPS5, MSX2, MYO1C, NCOA6, NEIL1, NELFCD, NIP7, NOP56, NOTCH3, NRCAM, NSD2, OAS1, PDK2, PDLIM5, PIGU, PMVK, POFUT2, PPARG, PPP2R5D, PRKAR1B, PTPRN2, PTX3, RBMX, RGS4, RPS18, RPS6, RTN4RL1, SDSL, SERPINE2, SF1, SMAD3, SNRPA, SRGN, ST3GAL2, ST3GAL3, ST3GAL6, STIM1, TKT, TMED10, TSPO, TTBK2, TWNK, UBE2M, USP39, USP7, VTA1, XYLB

Column: 13073_2019_626_MOESM2_ESM.xlsx-NCM-RAB6B
Genes (132): ATP5MJ, BRF2, CCAR1, CCP110, CD99, CDC25C, CDC42, CDKN1B, CENPF, CENPI, CERS2, CHEK1, CHEK2, CHSY1, CKAP5, CKMT2, CLSPN, CLU, CNEP1R1, COL13A1, COL1A2, COL4A1, COL6A1, COX6C, CPLX1, CPSF7, CRYL1, CSNK1E, CTNND1, CYP3A5, CYTH1, DLC1, DNMT3B, DPP7, DPYD, DUSP1, DYNLRB1, ECM1, ECT2, EIF3E, ENTPD6, EPS15, ERBB2, ERCC6L, EZH2, F7, FANCI, FAS, FBP1, FLNA, FOXO3, FZD2, FZD5, GAB1, GAS1, GDI1, GHR, GOSR1, GPC1, GPD1L, GPD2, GPHN, H2BC5, HDAC2, HFE, HMGCS1, HNRNPH1, HSPD1, IFITM3, IHH, IL17RC, ISG15, ITGA5, ITGB6, ITPKC, KIF2C, KMT2C, KRT14, LAMA3, LAMP1, LOX, LPCAT2, MDH2, MED20, MGAT4B, MYB, MYBL1, NAT2, NCOA6, NFKBIA, NFRKB, NNMT, NOB1, NOC2L, NOP56, NOX1, NPPA, NRBP1, NSUN6, OASL, PAPSS2, PARP2, PFKFB2, PMVK, PPARA, PPIG, PRPF3, RAB23, RASA1, RIOK1, RRAS, RRP12, SCG3, SDHC, SERPINE2, SGMS2, SKP2, SLC27A4, SMAD3, SRGAP1, SRSF1, ST3GAL3, STXBP1, SUMF1, UGDH, UQCRH, USP8, UTP14C, VPS37A, VPS37B, WASL, WNT5A

Column: 13073_2019_626_MOESM2_ESM.xlsx-NCM-RANBP2
Genes (131): CAMK2G, CCNC, CDC23, CDC34, CDC5L, CDH11, CDT1, CENPI, CFTR, CHTF18, CKAP5, CLOCK, CNEP1R1, COL18A1, COL1A1, COL4A2, COL6A2, COPG1, CPAP, CPSF2, CPSF7, CPT1A, CSPG4, CWC22, CYB5A, CYP2D6, D2HGDH, DBF4, DCAF5, DLGAP5, DTNBP1, DUSP3, E2F2, EFEMP2, EGR1, EIF3H, EPHA2, ERBB2, ERBB3, ESRRA, ETFA, EVL, F2R, FABP1, FANCM, FN1, FOXM1, FOXO4, GAB1, GCLM, GFPT1, GFPT2, GFRA1, GK, GLI1, GLUD2, GRK2, GUCY1A1, HADH, HDAC1, HMGB1, HNRNPA0, HSD17B2, IDI1, IFI30, IL13RA1, IL18, IL1A, IL6, IMP3, IMPDH2, ITGA2, ITGA7, ITPR3, KIF4A, KNG1, KRT5, LAMA5, LAMP2, LGALS3, LOXL1, LPIN2, MAP2K3, MAP3K1, MGST1, MYH9, NAT2, NDUFAB1, NELFE, NFKBIA, NFYB, NOC2L, NOC3L, NOP14, NPPA, NSF, NSUN2, NSUN6, OXTR, PABPN1, PAF1, PALS1, PIAS4, PIP4K2A, PLA2G4A, PPARG, PRPF6, RANGAP1, RBP2, RDH10, RHOC, RNGTT, SDHB, SEC13, SHC1, SLC35C1, SMG7, SMURF2, SRSF2, ST3GAL4, STK4, TFPI, TGFB3, TNFRSF14, TOMM40, TUBB2A, VAV3, VEGFB, WASF1, WDR5, XPO5

Column: 13073_2019_626_MOESM2_ESM.xlsx-NCM-RORA
Genes (127): CAPN1, CDC25C, CDC42, CDC7, CDH2, CENPC, CENPL, CEP43, CLCN2, CLU, COL1A2, COL4A1, COL5A1, COL6A3, COXFA4, CPSF7, CRYL1, CSTF3, CTCF, CTNNB1, CTPS2, CTSK, CWC27, CYP2D6, CYP2S1, DDX23, DHX9, DNA2, DOK4, DUSP2, DYNC1LI2, EHD2, EHMT2, EIF4A3, EIF4B, ELOVL2, ESRRA, ETS1, FABP1, FANCL, FANCM, FASN, FGF2, FOXA3, GATA2, GATA3, GFRA1, GGPS1, GLI3, GLYCTK, GPAM, GPC1, GTF3C2, GUCY1A1, HIBCH, HMGCS1, HMGCS2, HNF4G, HPGD, ID1, IFIT2, IFT52, IL18BP, IL1B, IL6ST, ILF2, INTS9, ITGA6, JUN, KANSL1, KIF3C, KRT6A, LAMB3, LGALS1, LOX, LPAR5, MAP2K6, MBD2, MBOAT1, MCCC1, MET, MITF, MYL6, NCOA3, NELL2, NFYA, NGF, NOP14, NOP2, NR1I2, NR4A1, NUMA1, OGT, ORMDL3, OTUB1, PAK1IP1, PANK1, PARP2, PIK3CD, PLAU, POLR2L, PPFIA1, PPP5C, PTGS2, RAB11A, RHOC, ROCK2, RPL14, RUNX1, SDHC, SF3A1, SKIC3, SMARCB1, SNW1, SOCS5, SPARC, SRD5A3, SRSF7, STARD3, SUMF1, TGFBI, TUBB2B, TYR, TYROBP, UGT8, YWHAB, ZEB1

Column: 13073_2019_626_MOESM2_ESM.xlsx-NCM-SCG3
Genes (123): CASK, CDC40, CDC5L, CDCA5, CDH11, CDK4, CENPE, CENPM, CLCN3, COL3A1, COL4A2, COL6A1, CPSF7, CPT1A, CREB3L2, CTPS2, CYB5A, CYP3A5, DAD1, DBF4, DDR2, DHX15, DLG1, DLGAP5, DNA2, DNMT1, DYNLRB1, EAF2, ELMO2, ENPP2, EPC1, EPHX1, ESRRA, EXOC6, EXT1, FASN, FBXO27, FDPS, FGD4, FGFR4, FLNB, FSCN1, G6PC1, GEMIN2, GFER, GHR, GLRX, GNAI2, GPAT4, GUCY1A1, GUCY1B1, H2AZ2, HARS1, HNF4A, HPSE, ID1, IGF1R, IL7R, ILF2, ILK, INPP5A, INSR, IRF1, JUN, JUNB, KAT2A, KHDRBS3, KIF5A, KLK3, LAMB3, LAMC2, LCLAT1, LGALS3BP, MASP1, MCCC2, MIS18A, MOGAT3, MYH9, MYL9, NAMPT, NAPA, NDUFB2, NEDD1, NMU, NR1D2, NR4A2, NT5M, NUP50, PABPN1, PAFAH1B3, PCK1, PDCD11, PDCD6IP, PDPK1, PEX1, PFKFB2, PHKB, PLCB3, PPP3CC, PRKCA, PROC, PXN, RAB18, RPN2, RRP36, RRP9, SAR1B, SCNN1B, SNRNP40, SRP54, ST3GAL2, STS, SUZ12, TAF4, TAF4B, TGFB3, TIMP2, TNS3, TYRP1, UQCR10, VAV3, WASL, ZMAT5

Column: 13073_2019_626_MOESM2_ESM.xlsx-NCM-SCN3B
Genes (122): CASP6, CDC5L, CDC7, CDCA8, CDH2, CDK5, CENPO, CLOCK, COL5A2, COL6A2, COL8A1, CPAP, CSPG5, CSTA, CSTF3, CYB5A, CYP2D6, DDR2, DERL3, DGKQ, DHX8, DLGAP5, DNA2, DNER, DNMT1, DNMT3B, EFEMP2, ELL, ESRRA, F12, FANCC, FBN1, FBXO30, FERMT2, FGFR4, FH, FLNA, FOS, FOXG1, FOXO4, FST, GHR, GLE1, GLS, GMIP, GMPR2, GNB3, GPX6, GUCY1B1, H2AZ2, HDAC2, HEPH, IDH1, IFT172, IHH, IRF1, IRF6, IRF8, ISG15, ITGA5, KAT8, KDELR3, KRT14, LAMA1, LAMB3, LAMC2, LDHD, LGALS3, LPIN1, LRP1, LSM2, LYN, MBL2, MCCC1, MT-ND1, MUC17, MYL6, MYLK, NDC80, NEDD4L, NFKBIA, NKX3-2, NR2C2, NSF, NUDC, NUP54, PAFAH2, PAN2, PEX1, PEX11A, PFN1, PI4K2B, PKN1, PLCE1, PLPP2, POU4F2, PPP1CB, PTPN23, PYCARD, RAD1, RDX, SEC11C, SERPINE1, SF3A3, SH3KBP1, SNRPA1, SP100, SP3, SRP68, ST3GAL6, SUMF1, TAF11, TAF4, TAF5L, TNFAIP6, TRADD, TRAP1, UQCRQ, VAMP3, XYLT1, YWHAG, ZFPM1

Column: 13073_2019_626_MOESM2_ESM.xlsx-NCM-SNAP91
Genes (119): CCAR1, CDCA5, CDK5, CDKN1B, CDON, CENPQ, CEP70, COL6A1, COLGALT1, COX5B, CST3, CSTF1, CTCF, CTPS1, CUL4B, CYP2D6, CYP3A5, DHRS4, DKC1, DNA2, DNMT3A, DOCK11, DPYSL2, DROSHA, DYNLT1, ECT2, EFNB1, EHD2, ELOB, FABP1, FANCE, FBXO4, FGD4, FLNA, FOXA3, FOXM1, FOXO4, FYN, FZD3, FZD7, G6PC3, GBA1, GNA12, GNMT, GPD1L, GTF3C2, H2AZ2, HAUS2, HBS1L, HECTD1, HMGCS1, HNF1A, IFI30, IFT81, INSM1, IRS2, ISG15, ISG20, ITGA2, ITGB1, JUN, KRAS, LAMA1, LAMA3, LAMC2, LIF, LIG1, LOX, LRP1, LSM4, LYN, MAP3K5, MED25, MET, MSL3, MT-ND4, MUC12, MUC20, MYL9, NADK2, NAPA, NEDD1, NLK, NOTCH3, NUP153, PAK1, PBRM1, PEX11A, PGM1, PGR, PIK3AP1, PIK3CB, PLA2G12A, PMPCB, POLR1D, POLR3A, PPARA, PPP1CB, PPP3CA, RAB11FIP3, RBM17, RCOR1, RILP, S1PR1, SNRNP40, SNRPD3, SP100, SPHK1, SRD5A3, SRSF2, STING1, TAF2, TBC1D1, TEAD3, TGFB1, TIMELESS, TRMT1, XYLB, YKT6

Column: 13073_2019_626_MOESM2_ESM.xlsx-NCM-TP53BP2
Genes (116): CCN2, CDC25C, CDCA8, CDON, CENPA, CENPU, CEP135, CEP72, CHPT1, COL6A2, COX6C, CST3, CTCF, CYP3A5, DCK, DCP1B, DDR2, DDX23, DNAJC6, DPYSL2, DPYSL3, DSCC1, DSG3, E2F2, ECT2, EFNB2, ELP4, ENPP2, ENTPD8, ESRRA, FANCG, FBXO5, FGFR4, FN1, FOXO4, FZD10, FZD9, GAB1, GAB2, GATA2, GBE1, GMDS, GNAI2, GNG12, GPC5, GPI, GTF3C3, H2AX, H2BC5, HES1, HNF4A, HNRNPH1, IDI1, ILF2, INSR, ISG20L2, ITCH, ITGB4, JUNB, KAT2B, KSR2, LAMA5, LAMB1, LARS1, LIN52, LMAN2, LOXL1, LPAR2, LSM6, MAX, MET, MITF, MMAB, MUC17, MUC5B, MVK, NCKIPSD, NDEL1, NFYB, NRBP1, NSF, NUP155, PAG1, PCBP2, PEX7, PGAP1, PIK3C2B, PLAAT3, PLK2, PLPP2, POLR3D, PPARG, PPP1CC, PPP2R3B, PPP3CB, RAB32, RAB4A, RET, ROCK2, RPGRIP1L, RXRA, SDC1, SERPINE2, SRP19, SRSF5, SSNA1, STAM2, TAF12, TAF5, THRB, THY1, TNFRSF21, TOPBP1, TRIO, TRMT6, TRPM4

Column: 13073_2019_626_MOESM2_ESM.xlsx-NCM-TUBB2B
Genes (115): CCN2, CDC5L, CDK1, CDKN2C, CENPC, CEP164, CEP192, CEP76, COL6A3, COPS6, CTPS2, CTSB, CTSH, DAGLA, DCUN1D4, DCXR, DNAJC8, DNMT1, DPYSL2, DPYSL4, DTX1, ECT2, EFEMP1, EIF4A2, EPAS1, EPC1, EPHA2, ESR2, FABP1, FBXO5, FBXW7, FLAD1, FZD5, GAB1, GAL, GAS6, GATA3, GFRA1, GLRX, GMIP, GREB1, GRK5, GTF3C5, H2BC5, HDAC2, HDAC7, HMGCS1, HNF4G, HNRNPD, HNRNPR, INSIG1, IRF6, ITGB6, JUNB, KANSL1, KAT6B, KLHL20, KRAS, LAMA3, LAMB3, LCLAT1, LGALS1, LSM10, LUM, LY96, MAD2L1, MCCC1, MED6, MIS18BP1, MMP14, MRPS25, MUC6, MYLK, NDUFA2, NDUFB10, NECTIN1, NEDD1, NIPBL, NR2F1, OCRL, PABPN1, PAICS, PAK4, PES1, PIK3AP1, PIP5K1B, PLPP2, PNMT, POLR3G, PPP2R3B, PPP4R2, PRKAA2, PRKCD, PSMB4, RAD51D, S100A10, SCLT1, SDC4, SDHC, SMAD3, SMARCD2, SPOP, SRSF7, SSR4, STAMBPL1, TAF4B, TEX10, TLE2, TNFRSF21, TRAM1, UAP1, UBTF, UGP2, VAMP7, WDR12

Column: 13073_2019_626_MOESM2_ESM.xlsx-NCM-USP2
Genes (113): CDCA5, CDT1, CENPE, CEP43, CEP70, CHD8, CHPT1, COPS7B, CPN1, CTSB, CTSV, CYSTM1, DDR2, DERA, DGKQ, DOK4, DROSHA, DYNC1LI1, E2F2, EFEMP2, EHMT1, EIF4A3, ERBB2, EXOC7, FABP6, FANCC, FANCG, FGFR1, FGFR4, FOS, GAB1, GBA2, GBE1, GFPT1, GFUS, GLB1, GLO1, GNA12, GNRH2, H2AC25, H2AZ2, H2BC11, HLA-B, HMGCS2, HNRNPA0, HRH1, HSD3B1, HSPA14, IDO2, ILF2, INSR, IRF8, IVL, KAT6B, KCNMB3, KLC3, LAMB3, LAMC2, LEF1, LFNG, LOX, LRP5, MAD1L1, MAPK8, MCEE, MED10, MMP13, MRPS5, MT-ND1, MT2A, MVP, MYB, MYO9B, NDUFAB1, NEDD4, NNMT, OSGEP, OSMR, OSTM1, OXER1, PAK1, PAK1IP1, PDE8B, PDGFB, PKP4, PLAAT3, PLCG1, PLXNA2, POLR3GL, PPP2R5D, PRIM1, PRKCZ, PSEN1, PSENEN, PYGL, RBP2, SERPINE2, SIRT1, SLC22A5, SLC25A13, SLC2A1, SSU72, ST3GAL2, STS, SUDS3, SYDE2, THBS1, THOC1, TNPO1, UBE2G1, VDR, VRK1, WDR46

Column: 13073_2019_626_MOESM2_ESM.xlsx-NCM-Unnamed_39
Genes (111): CDCA8, CENPA, CENPF, CEP192, CEP76, CEP78, CHEK1, CLASP2, COPS8, CSNK1E, CYB5R3, CYC1, DET1, DHX15, DLC1, DLD, DPAGT1, DTL, E2F2, E2F3, EFEMP2, EIF5, EPC1, ESRRA, EXT2, FANCE, FBLIM1, FBXW11, FLT4, FOSB, FOXA3, FYN, GBA1, GEMIN2, GGA2, GGT6, GHRHR, GLRX, GNAI2, GNAO1, GSTA3, H2AX, HMGB1, HNRNPR, HSPA1A, HSPA1B, HSPG2, HYKK, IFITM3, IP6K2, IRS2, ITGB6, ITIH2, JAM2, KAT8, KLF4, LAMA5, LAMC2, LCN2, LPAR5, LSG1, MAD1L1, MAPK9, MED25, MSL2, MT-ND4, MUS81, MYBL1, MYH9, NCOA3, NDUFB9, NEDD4, NFYB, NID1, NOS3, NR3C1, PAH, PAICS, PAK6, PAPSS2, PARP2, PFDN2, PHC2, PKP4, PLPP2, POLDIP3, POLR3H, POU4F1, PPARGC1A, PRC1, PRKRA, PXN, RAF1, RETSAT, SELENOI, SLC38A1, SLC39A5, SPTBN1, ST6GALNAC5, SUPT16H, SYVN1, TAF4, TFDP1, TFRC, THOC5, TIMP1, TUBB, UCHL1, UGDH, UTP15, YKT6

Column: 13073_2019_626_MOESM2_ESM.xlsx-NCM-Unnamed_40
Genes (111): CDK1, CENPC, CEP57, CEP78, CEP89, CHTF18, COPS7B, CPAP, CSTF3, CYTH3, DCN, DGCR8, DLL4, DMTN, DNAJC8, DOCK11, DPP4, EBP, ECT2, EXO1, EXOC1, EXOC6, FANCG, FBLN1, FBN1, FLNA, FN1, FOXL2, FOXO4, G6PC3, GFUS, GGA2, GHR, GHRHR, GINS1, GNB4, GNB5, GNPDA1, GPC2, GPD1L, GPI, HEPH, HIPK1, HNRNPA3, HSPA1B, HSPA2, ICAM1, IGFBP3, IL20, ILF2, IRF3, JUN, KAT2B, KLF5, LAMC2, LIN7B, LIPC, LPAR2, LYN, MAML1, MAP2K2, MAP2K6, MLX, MTA1, MYBL2, MYH9, NCKIPSD, NCOA2, NCOR1, NDEL1, NOX1, NR1H3, NRBP1, NRP1, NT5E, NUP155, PALS1, PCK1, PFDN2, PFDN6, PKN1, PMAIP1, POLR2F, PPP2R5D, PRKCE, PRKCI, PRMT3, PSMA7, PTCD3, PTPN6, RAB11A, RACK1, RANBP9, SDC4, SEL1L, SEMG1, SLC38A2, SP1, STX4, SUCLG2, SYNE2, TAF10, TAX1BP3, TIMM44, TIMP2, UPF3B, UQCR10, VPS52, WDR12, WDR33, ZDHHC2

Column: 13073_2019_626_MOESM2_ESM.xlsx-NCM-Unnamed_41
Genes (111): CDKN1B, CENPE, CENPL, CEP43, CEP70, CEP89, CHTF18, COPS8, CPE, CTPS1, DCTD, DCUN1D4, DHCR7, DNAJC11, DNMT3A, DOCK11, DUSP1, ECT2, ELOVL7, EXO1, EZH2, EZR, FASLG, FBXO4, FBXO5, FGF2, FN1, FOXO3, FYN, FZD5, GAB2, GHR, GK, GMIP, GMNN, GNG11, GPAT3, GPD2, GPI, GPX2, HBEGF, HNF4A, HNRNPD, HNRNPK, IDH1, IL15, IRS1, JAG2, KLF5, KPNB1, KRAS, LCLAT1, LDHD, LIN9, LRP5, LSS, LUC7L3, MAD2L1, MAOB, MAPK3, MAPK9, MEF2C, MMP15, MRPL3, MYLK, NCAPD3, NDUFA8, NECTIN1, NECTIN3, NEDD4, NOTCH3, NPSR1, ORAI2, ORC3, P3H1, PARVA, PDSS1, PFDN6, PFN2, PHF5A, PLG, PLIN2, PPP2R5E, PPP3R1, PRKCD, PRPF19, PSMB6, PTPN1, RAB40B, RBM28, RCOR1, ROR2, RORC, RPL11, SDHC, SLC35A2, SP1, SPTBN1, TADA1, TAF6, TAGLN2, TBL1X, TGFBI, TMED9, TRIM24, UPF1, UQCRH, USP1, VDAC3, WDR36, ZC3H8

Column: 13073_2019_626_MOESM2_ESM.xlsx-NCM-Unnamed_42
Genes (106): CENPE, CENPF, CENPQ, CEP72, CHD3, CLSPN, CPSF7, CREB3L2, CTSK, DDR2, DDX39A, DICER1, DNAJC19, DOK4, DUSP3, DYNC1LI1, ELAVL1, ENPP3, EZH2, FABP1, FANCC, FAU, FBXO5, FLNB, FLNC, GALNS, GALNT12, GANAB, GATA2, GIT2, GLUD2, GMIP, GNA15, GNB2, GNG12, GPX3, GSK3A, GSTM4, H2AX, H2AZ1, HNRNPR, HSPD1, ICAM1, IL6ST, IRF5, JMJD1C, KALRN, KDM2A, LAMA5, LCAT, LCN2, LDLRAP1, LSM2, MAGOH, MAP2K1, MAP3K1, MAX, MBOAT1, MED13, MME, MOGAT3, MRPL46, NDUFAB1, NECTIN1, NEK7, NFKBIA, NNMT, NSD2, NUCLEOLIN, ORMDL3, OSMR, P3H1, PDGFRB, PHC2, PIAS4, PLAT, PLK4, POLR2I, PPA2, PPARA, PRKAR2A, PSEN1, PSMD10, PSME4, PTPN6, PXN, RBM5, RGS6, RHOBTB1, RPL13, RTF1, SERINC3, SH3PXD2A, SOX9, SRC, SRD5A3, TALDO1, TCIRG1, TEAD3, THBS1, TIMELESS, TIMP2, TRIO, UBE4A, UTP6, VCP

Column: 13073_2019_626_MOESM2_ESM.xlsx-NCM-Unnamed_43
Genes (105): CENPQ, CEP192, CEP43, CEP76, CHTF18, CNOT7, CPAP, CSNK1E, CTCF, CUL4B, DLC1, DLL1, DNAJC5, DTX1, E2F3, ENTPD6, ERAP1, ERCC6L, FANCC, FANCD2, FANCF, FOSB, FZD2, GCNT3, GDI1, GEMIN2, GFRA1, GLB1, GMIP, GNAI2, GNRH2, GPX6, GSTO1, GTSE1, H2AX, HAS2, HES1, HPRT1, IFNGR2, IL7R, IMP3, ING2, IRF8, JUN, KIF13B, KIF23, LIN54, LPCAT4, LPIN3, LSM4, MAD2L1, MAGOHB, MAP3K5, MAPK3, MBOAT1, MED25, MMP2, MPC1, MRPL9, MTTP, NAPG, NCOR1, NDUFB9, NIPBL, NMI, OAS3, P3H1, PAK3, PAPSS2, PEX11A, PFDN2, PKP1, PLAU, PLCG1, PLK1, POLD1, PPP2CB, PRKAR2B, PSMA3, PSMD5, PTBP1, PTCH1, PTPRN2, PXN, RALB, RIOK2, RPLP1, RTN4R, SDC2, SLC25A5, SLC39A1, SPOPL, SPTLC2, STS, THEM4, TNFRSF10A, TNFRSF1A, TRMT5, TRPM7, VDR, VEGFA, VIM, VTA1, WDR3, ZNF41

Column: 13073_2019_626_MOESM2_ESM.xlsx-NCM-Unnamed_44
Genes (103): CENPL, CEP192, CEP70, CLSPN, CNOT1, CSTF3, CYP2U1, CYP39A1, DAXX, DLST, DNER, DPYD, DTX1, E2F5, ELOVL7, ENTPD8, ESPL1, FANCI, FANCM, FERMT2, FOXO4, FTH1, GEMIN2, GEN1, GFPT1, GGCX, GIT2, GNAI3, GNG11, GNMT, GPD1L, GPR55, GSR, H2AZ2, HABP4, HMGB1, HNRNPF, HSPA14, IL1B, ILK, IMPDH2, ITGA3, ITPKC, JADE1, KDM2A, KIF24, KIF3B, LPIN1, LRP2, MAD2L1, MAGOH, MAP3K7, MAPK14, MAPK3, MBOAT1, MCCC1, MPV17, MRRF, MSL2, NAPA, NCOA2, NDUFS3, NNMT, NOL11, NR0B2, OAS3, OASL, PARVA, PEX13, PFN2, PHC2, PLAUR, PLCB3, POFUT2, POLR2G, POLR3G, PPP3CC, PRKAR2A, PSMB6, PSMD8, PUM2, RAB3A, RAE1, RHOC, RRP1, RXFP4, SCO1, SDHC, SIRT1, SLC26A2, SP1, SQSTM1, SRD5A3, STK24, TNFSF10, TRIB3, TRPC4AP, UGT2B7, VAV1, VHL, VPS4A, WDR1, XPOT

Column: 13073_2019_626_MOESM2_ESM.xlsx-NCM-Unnamed_45
Genes (97): CENPQ, CEP57, CEP76, CNOT2, CNOT7, CTPS1, DACT1, DBF4, DNA2, DPYSL2, DPYSL3, EIF4EBP1, ENPP3, ENTPD5, EZH2, FABP1, FANCL, FBXO5, FLNA, GATA3, GFM1, GLYCTK, GMNN, GNA12, GNB4, GNB5, GNG5, GOPC, GPD1L, GRB7, GSTA1, GTF3A, H2AZ1, HACD1, HNF4A, ID1, IL6ST, IMPA2, INSR, ITGA4, ITGB1, JAG2, KAT6B, KEAP1, KIF2C, KMT2C, LPXN, MAP3K5, MAPK8, MAPK9, MASTL, MCCC2, MCF2L, ME1, MSX2, NAT10, NCAM1, NCK2, NDUFAB1, NFATC2, NOP14, NR1H3, NT5E, OASL, PCOLCE, PGM3, PI4K2B, PKD1, PLCB3, POLR2I, PPAT, PPM1A, PRC1, PSMB8, PSMD10, PXN, RAB8B, RACGAP1, RAF1, RARA, RBM5, RRAS, RRP9, SCP2, SLC27A3, SPARC, STK26, STS, SUCLG2, TIMM44, TLE2, UBA6, VPS53, VTI1A, XRCC3, YAP1, YARS1

Column: 13073_2019_626_MOESM2_ESM.xlsx-NCM-Unnamed_46
Genes (97): CENPU, CEP43, CEP70, CEP78, CNOT6, CUL4B, DBF4, DCAF16, DCK, DNMT3B, DOT1L, DPYSL3, DST, ENTPD6, EPS15L1, FANCM, FDPS, FN1, GATA6, GGA1, GMDS, GNAI1, GNB5, GNG11, GPC1, GPC6, GPD2, GSTO2, GTF3C5, H2AX, HAT1, HDAC2, HGD, HMOX1, IHH, ILK, IRF1, ITGA5, ITSN1, KALRN, KAT7, KIF4A, KRR1, KTN1, LMNA, LY96, MAD2L1, MAPK13, MAPK9, MCCC1, MCM2, ME1, MED10, MMP15, MOGAT3, NCOA1, NDUFA2, NGDN, NR1H3, NR1H4, NR2F6, NSUN6, OPTN, OSMR, PCOLCE2, PDGFRB, PHKB, PLAAT3, PLCG1, PPARG, PPP1CC, PPP1R13L, PSMD10, PSMD5, RAC3, RAD18, RALB, RBM5, RGL1, RING1, RPL14, S100A10, SAE1, SAP30, SERPINF2, SLC5A6, STAM, SYK, TALDO1, TEC, TKT, TMED10, UBE2A, WASL, WTAP, YEATS4, ZMAT5

Column: 13073_2019_626_MOESM2_ESM.xlsx-NCM-Unnamed_47
Genes (90): CEP192, CEP76, CEP89, CNOT8, CYP2U1, DCLRE1B, DCP1B, DLGAP5, DPYSL4, E2F2, ENTPD4, ENTPD8, ERCC1, FBLN1, FGF18, FGFR4, GCLM, GDA, GEMIN2, GLMN, GMIP, GNG11, GNG12, GPR143, GRB10, H1-5, H2AX, H3C1, HMGB2, HMGCS1, HNF4A, ILK, INSR, IRS1, ITGB1, ITPKC, JAK1, KAT8, KIF13B, KMT5B, LAMA5, LPAR2, LRPPRC, MAGOH, MAPK14, MCM3, MED20, MED30, MET, MMAB, NDE1, NDUFB2, NFIA, NMU, NOC4L, NR1I2, NR4A1, NUP160, PDGFRB, PDXK, PIK3CD, PLA2G4D, PLAU, PLXND1, PPP3CA, PSEN1, RAB32, RACGAP1, RAD1, RBPJ, RCC1, RHOG, RNPS1, ROR2, RORA, RPL27, SDC2, SDC4, SLC25A6, SLC26A6, SMAD4, STARD3, TGFA, THRB, TIMP2, TNFRSF1A, TSEN15, VTI1A, WDR1, ZNF143

Column: 13073_2019_626_MOESM2_ESM.xlsx-NCM-Unnamed_48
Genes (92): ATP5MJ, CEP70, CHD3, CHD8, COL17A1, DCN, DCXR, DDX41, DMAP1, DYNC1H1, ECT2, EDARADD, EPHA8, ERBB3, ERBIN, EXOSC10, FGFR4, FOXM1, FUS, GIT2, GMNN, GNG12, GNPDA2, GOSR1, GPC6, GPD2, GSK3A, H2AC6, H3C2, HDAC7, HMGCS1, HMGCS2, HMOX2, HNF4G, HNRNPA0, HSD17B10, IRF8, IRS2, ITGB5, JMJD1C, KIF11, KIF3C, KLF4, KNL1, LAMB1, LYAR, MAGOH, MAML1, MAPK3, MAPK8, MED23, MED29, MOV10, MRGBP, NDUFB3, NET1, NFRKB, NOLC1, NOX1, NSF, OGT, PDHX, PICALM, PIN1, PKD1, PLBD1, PPP1R12A, PROC, PSEN1, PTAFR, RAD1, RBM5, RHOA, RHOC, RPA2, RPL32, RUNX1, S1PR3, SERPINE1, SETD7, SMAD1, SMAD7, SMPD1, SORBS3, SUGP1, TFRC, TKT, TNFRSF10A, TNS3, TRADD, UQCRH, ZYX

Column: 13073_2019_626_MOESM2_ESM.xlsx-NCM-Unnamed_49
Genes (89): CEP76, CHTF18, CPSF7, DCP1B, DDX49, DEK, DNA2, DYNC1LI1, EDC3, EHMT1, EPHB1, ESRRG, EXT1, EZH2, FLAD1, FZD2, GEMIN7, GLS, GPNMB, GRM8, GYG2, H2AC11, H2AZ2, H3C3, HMGB2, HMGCS2, HMMR, HNF4G, HSD17B2, HSPA14, HSPA1B, ID1, IGF2BP2, ITGA4, ITGB1, JUN, KAT7, KDELR3, KIF15, KNTC1, LAMC1, LFNG, LRP1, MAML1, MAPK9, MAT2A, MBOAT1, MED20, MED30, MRPL11, MSN, MTRR, NLK, NOP14, NPSR1, NSF, NTSR2, OAS1, PABPN1, PEX1, PKD2, PLCB3, PLCG1, PLK2, PRDX1, PTAFR, PTK2B, RAD9A, RBP2, RHOA, RINT1, RPA2, RPL27, RPL36, RPL37A, S1PR5, SDC4, SETDB1, SGO2, SNRNP200, SPDL1, SRGAP1, THOC5, TNFRSF21, TST, TUBA1B, UBE2D3, UQCR10, VHL
